Paper: PMC12052976
Source: Rummagene, which extracts columns of genes from supplementary tables. Genes are given as human symbols even where the study used another organism, and not in the table's order.

Column: 41467_2025_59538_MOESM5_ESM.xlsx-neuronal_only-Gene
Genes (490): ABCA3, ACHE, ACOT7, ACSL6, ACTR10, ACTR1A, ADAM11, ADAM22, ADCYAP1, ADD2, ADGRG2, AGPAT3, AHNAK2, AHSA1, AMIGO1, AMPH, ANK1, ANK2, ANKRD52, ANO5, ANXA7, AP1S1, AP2M1, AP2S1, AP3B2, AP3D1, APBA1, APBB1, APC, APLP1, ARHGDIA, ARHGDIG, ARL6IP1, ARL6IP5, ARL8A, ASB6, ASIC1, ASIC3, ASPHD1, ATCAY, ATL1, ATP1A3, ATP1B1, ATP2B2, ATP2B3, ATP5F1A, ATP5F1B, ATP5F1D, ATP5IF1, ATP5MC3, ATP6V0C, ATP6V0D1, ATP6V0E1, ATP6V1A, ATP6V1E1, ATP6V1H, ATP8A2, ATRNL1, AVIL, BCL2L13, BEX1, BEX4, BSCL2, BSN, BTBD2, C9orf78, CACNA1B, CACNA2D2, CADPS, CALCA, CALCB, CALM1, CALM3, CALY, CAMK2A, CAMK2N2, CAMKK1, CAMLG, CAPN1, CAPNS1, CCNA1, CCNDBP1, CCSER2, CCT6A, CD24, CDC50A, CDH18, CDIP1, CDIPT, CDK16, CDK5R2, CDKN2D, CEND1, CHD5, CHGA, CHGB, CHST8, CISD1, CKAP5, CLCN4, CLTA, CLTC, CMAS, CNTNAP2, CORO2A, COX4I1, COX6A1, CPLX2, CPNE3, CPNE4, CPNE6, CPNE9, CRMP1, CSDE1, CTNNA2, CYC1, DBNDD1, DCTN1, DCTN2, DCTN3, DDX1, DDX24, DGKH, DIRAS1, DISP2, DMTN, DNAJA1, DNAJA2, DNAJA4, DNAJC6, DNER, DNM1, DNM1L, DOK4, DPP6, DPYSL5, DRGX, DYNC1H1, DYNC1I2, DYNC1LI1, DYNLT3, ECE2, EEF1A2, ELAVL2, ELAVL3, ELAVL4, ELOVL4, EMC3, EMC4, ENO2, ENTREP3, EPB41L1, EPDR1, EPRS1, ERC2, FABP3, FAM131B, FAM234B, FBLL1, FBXL16, FBXO2, FGF12, FGF13, FKBP1B, FNDC5, FRMPD1, FRMPD3, FXR2, FXYD7, G3BP2, G6PC3, GABBR2, GABRA2, GABRG2, GALNT8, GALNT9, GAP43, GDI1, GFRA2, GHITM, GNAO1, GNAZ, GNG3, GOT1, GOT2, GPC5, GPR161, GRIN1, HAGH, HARS1, HCN2, HOXD1, HSP90AA1, HSP90AB1, HSPA1B, HSPA9, HSPH1, HTR3A, ICMT, IL31RA, INA, INSYN1, IRGQ, JPH3, JPH4, KCNA4, KCNB1, KCNB2, KCND1, KCND3, KCNH2, KCNQ2, KCNS1, KCTD16, KCTD8, KIAA0319, KIF21A, KIF3A, KIF5A, KIF5C, KIFAP3, KIZ, KLC1, KLC2, LANCL1, LANCL3, LARP1, LONRF2, LPAR3, LXN, MAGEE1, MANEAL, MAP1A, MAP1B, MAP1LC3B, MAP3K9, MAP6, MAP7D2, MAP9, MAPK8IP2, MAPRE3, MAPT, MAST1, MCF2L2, MDH1, MDH2, MFN2, MIF, MIGA1, MLLT11, MOAP1, MRGPRE, MTCL3, NACAD, NAP1L2, NAP1L3, NAP1L5, NAPA, NAPB, NCDN, NCOA7, NDRG3, NDRG4, NDUFAB1, NDUFB10, NDUFS1, NEFH, NEFL, NEFM, NMB, NME1, NME2, NPTX1, NRIP3, NRXN2, NSF, NSG1, NTRK1, NUDCD3, NUP93, OGDHL, OPA1, OPRM1, P2RX3, PAFAH1B2, PAFAH1B3, PCBD1, PCBP3, PCMT1, PCP4, PCSK1, PCSK1N, PCSK2, PDIA2, PDP1, PDZD7, PDZD8, PEG3, PFKM, PFKP, PHF24, PHYHIPL, PIN1, PIRT, PITRM1, PJA2, PKM, PLBD2, PNMA2, PODXL2, POU4F1, PPEF1, PPIA, PPM1J, PPME1, PPP1R7, PPP2R2C, PPP2R5B, PRAF2, PRDX1, PRDX5, PRPH, PRSS12, PRUNE2, PSMB2, PSMB4, PSMB5, PSMC3, PSMC4, PSMD1, PSMD12, PSMD13, PSMD2, PTDSS1, PTPA, PTPRN, PTPRT, PVALB, PYGB, RAB15, RAB3A, RAB3C, RAB6A, RAB6B, RABAC1, RBFOX1, REEP1, REEP2, REEP5, RET, RETREG2, RGS4, RIMKLA, RIMS3, RNASEK, RNF187, RPH3A, RSPO2, RTN1, RTN2, RTN3, RTN4, RTN4RL2, RUNDC3A, S100A10, SACS, SAMD14, SAP18, SCAF1, SCAMP5, SCG2, SCG3, SCG5, SCN10A, SCN11A, SCN1A, SCN3B, SCN4B, SCN8A, SCRT1, SERINC3, SERTM1, SEZ6L2, SGPP2, SH3GL2, SIAE, SLC17A6, SLC24A2, SLC27A4, SLC6A15, SLC6A17, SLC7A14, SLITRK3, SNAP25, SNAP91, SNPH, SNRPN, SOD1, SPHKAP, SPIRE2, SPOCK1, SPOCK3, SPTBN2, SPTBN4, SRXN1, SST, STAC, STBD1, STMN2, STMN3, STMN4, STS, STUB1, STX1A, STX1B, SULT4A1, SYBU, SYN1, SYNGR3, SYP, SYT1, SYT2, SYT4, SYT7, SYT9, TAC1, TAFA3, TAGLN3, TBCB, TCAF1, THY1, TLCD3B, TLX3, TM2D2, TMEFF2, TMEM130, TMEM132E, TMEM14A, TMEM151A, TMEM179, TMEM255A, TMEM35A, TMEM59L, TMEM63B, TMEM63C, TOMM20, TOMM34, TOMM5, TPBGL, TPD52, TPGS2, TPPP3, TPRG1L, TRAPPC3L, TRIM67, TSPYL1, TTBK1, TTC1, TUBA1A, TUBB, TUBB2A, TUBB2B, TUBB4B, TUFM, TXNL1, UBA1, UBASH3B, UBB, UBE2O, UCHL1, UHMK1, UNC13A, UQCRC1, USP5, VAMP2, VAT1, VDAC2, VGF, VSNL1, VSTM2A, VSTM2B, VSTM2L, WDR47, WIPF3, WSB2, YIPF3, YWHAG, YWHAH, YWHAZ, ZDHHC2

Column: 41467_2025_59538_MOESM5_ESM.xlsx-cytokines-Gene
Genes (139): BMP2, BMP3, BMP4, BMP5, BMP6, BMP7, BMP8A, BMP8B, CCL1, CCL11, CCL13, CCL14, CCL15, CCL16, CCL17, CCL18, CCL19, CCL2, CCL20, CCL21, CCL22, CCL23, CCL25, CCL26, CCL27, CCL28, CCL3, CCL4, CCL4L2, CCL5, CCL7, CCL8, CD40LG, CD70, CLCF1, CNTF, CSF1, CX3CL1, CXCL1, CXCL10, CXCL11, CXCL13, CXCL16, CXCL2, CXCL3, CXCL5, CXCL6, CXCL8, CXCL9, CYTL1, EDA, EPO, FASLG, FLT3LG, GDF10, GDF11, GDF15, GDF3, GDF5, GDF6, GDF7, GDF9, IFNA17, IFNL3, IK, IL10, IL11, IL12A, IL15, IL16, IL17B, IL17C, IL17D, IL17F, IL18, IL18BP, IL1A, IL1B, IL1RN, IL23A, IL24, IL25, IL26, IL27, IL32, IL33, IL34, IL37, IL5, IL6, IL7, INHA, INHBA, INHBB, KITLG, LEFTY1, LEFTY2, LEP, LIF, LTA, LTB, MSTN, NODAL, OSM, PF4, PF4V1, SCGB1A1, SPP1, TGFB1, TGFB2, TGFB3, TNF, TNFSF10, TNFSF12, TNFSF13, TNFSF13B, TNFSF14, TNFSF15, TNFSF18, TNFSF4, TNFSF8, TNFSF9, WNT10A, WNT10B, WNT11, WNT16, WNT2, WNT2B, WNT3, WNT4, WNT5A, WNT5B, WNT6, WNT7A, WNT7B, WNT9A, WNT9B, XCL1, XCL2

Column: 41467_2025_59538_MOESM14_ESM.xlsx-Fig_5C-Unnamed_1
Genes (20): BMP7, BMP8B, CCL14, CCL2, CCL3, CCL4, CCL4L2, CSF1, CXCL16, GDF10, GDF11, IK, IL16, IL18, IL34, SPP1, TGFB1, TNFSF10, TNFSF12, TNFSF13
